Source: Rummagene, which extracts columns of genes from supplementary tables. Genes are given as human symbols even where the study used another organism, and not in the table's order.

Genes (9): LMAN1, LAMP2, SEC22B, PREB, ABCD3, RPN1, GOLGA2, TGOLN2, TFRC
Column: elife00947.pdf-9-Unnamed_0

Genes (5): LAMP2, LMAN1, GOLGA2, ABCD3, TFRC
Column: elife00947.pdf-10-SEC22B

Paper: PMC3736544
